Paper: PMC11871282 (part 3 of 14)
Source: Rummagene, which extracts columns of genes from supplementary tables. Genes are given as human symbols even where the study used another organism, and not in the table's order.

Column: 12672_2025_1989_MOESM2_ESM.xlsx-Hypermethylated_CpG_sites-GSE33181
Genes (1576): ADAMTS3, TMEM61, ADAMTS5, KCNH1, GNAZ, RIPOR1, ZNF540, GMFG, NMUR1, STOM, EFNB3, TACR3, ALDH1A3, PCDHB15, SLC32A1, POU2F2, NEUROD4, RORA, CRB2, SNAI2, SLITRK2, GLRB, PTGFR, EXOC3L2, GLUD2, AJAP1, KCNE2, TAFA2, GATA5, SRD5A2, HOXC11, RET, LHFPL2, VSTM2L, PAX7, H4C11, LRRC3B, ELAVL3, GCM2, EMP3, WNT10B, H2AC15, ZNF570, DYDC1, NPR2, ALPK3, CNTN1, SYDE1, POPDC1, CLDN6, CCNA1, EYA4, BANK1, AQP5, PCDHB3, SPOCK1, MAP4K1, SYT9, POMC, PTGDS, TNFAIP2, PRPH, FBXO27, C2CD2, TSC22D3, ZNF550, SPAG16, NKX3-2, ANKRD45, EN1, AKR1C2, PIGZ, GRIN2A, KCNC2, NTS, MAP3K13, CRISP2, TJP2, FASLG, RYR1, ESX1, EMX1, NEIL1, CD48, GSC, EMX2, SLC25A21, SEZ6L, UAP1L1, FOXG1, CNTNAP2, HCRTR2, ITGA9, CGAS, PTPRN2, SYT2, ENTPD3, NELL2, SPOCK2, OLIG2, NPY, PGLYRP1, SCUBE1, FIGN, RUNX1T1, FZD10, POLR3E, LHCGR, KCNC3, MTNR1B, MGAT3, ZNF875, FEZF2, GPC2, QRFP, PTCRA, GLI3, C1QTNF6, LPL, NAV1, ULK2, OXCT2, HTR1B, TRIM69, ATP10A, SLC6A7, DMRT3, H2BC3, INPP5B, ARMCX4, CH25H, ADRA2C, RAB22A, TOX2, H2BC9, LDB3, PCSK2, PITX2, FBXL22, CFAP44, FIGNL1, ZIC3, INA, PCDHGC4, MYH11, GNB4, MYOD1, COL4A1, RNLS, FAM107A, SLC27A6, EPHA8, ALK, PPP1R16B, ITGAL, EGLN1, HOXB2, GPR143, SYCE1, OTX2, ADCY5, COL18A1, SPIN2A, MBNL1, GLDC, ISLR2, CDC25B, GRK3, STAR, TNFSF18, PROKR2, LTBP3, COL16A1, AEBP1, TUBB6, NME4, ADAM12, LDOC1, PDPN, RASSF1, PPP1R3C, NRG1, ANGPTL4, TCF21, POU4F2, MPLKIP, CPNE6, ZNF655, ZNF677, TM6SF1, NUP58, ZFP82, WNT1, CHODL, FBXO17, ZNF606, GABRA3, ATP8B2, CD200, TAMALIN, ORAI2, ATP6V0C, GGT1, ZIM2, SHROOM1, DKK2, ADRB3, MC1R, LYPD3, BTG4, SLC5A2, ADAM33, PTPRR, CPLX2, IFT22, ZNF480, CNMD, CNRIP1, GPR101, LHX6, PALM, SLC5A7, COL4A6, SPARC, FLT4, CD248, KCNA2, NEFL, RB1, TRIM65, ARL10, SEZ6L2, POU3F1, DISP1, MTMR9, DNAI1, ELOF1, CYYR1, DNASE1L2, TMEFF2, SLC5A8, GPR12, ADAMTS8, EPHB1, NEGR1, FAXDC2, LAMA2, RASL10B, ACOT4, RPRM, TBX21, TACC2, MMP16, ADAM8, DCC, OR2L13, TMEM130, MSX1, GABRG2, DYNLT5, KCNA5, AQP1, S1PR3, BTG3, SMARCA1, BHLHE22, H4C9, HHIP, RXFP3, FAM89A, BCL2, PCDHGC3, ARMCX2, TBX5, ALDH1L1, KCNA3, CPXM2, FBXW10, PEA15, GPR17, BTBD2, GRID2, ELMO1, NELL1, H3C4, ATP2A1, MPRIP, SYCP1, TNFRSF25, MYO16, PIK3CD, EPHX3, FRZB, POU4F1, SEMA3F, CYP2E1, NEURL1, VGLL2, MEST, LAX1, DCHS1, HHEX, NID2, SARM1, CXCL14, TBXT, KCNC4, ANK2, ZIC5, RIC3, PLPP7, RARB, FBXO39, ST6GAL1, ST8SIA4, LRP2, PDE4B, HBQ1, KCNK17, NPY2R, TET1, ERC2, WT1, DMRT1, CHD5, PYDC1, TRHDE, WRN, OPCML, RRAD, UNC80, ALKAL1, HSD17B14, PCDHAC2, GSTM1, PDE8B, COL6A2, CDKN2A, HSPA2, LY6H, RASL10A, MYL9, MGP, ECEL1, NKX3-1, PLCB1, ADCY1, PEG3, PLXNB1, BAALC, CAP2, LSAMP, SEMA3E, NRSN1, RXRG, FOXB1, WRAP73, CHST2, GPX7, COLEC12, PCDHGA12, GABRB3, GJC1, TMEFF1, NPTX1, DAW1, ISM2, FGF3, ZNF254, KCNK12, UGT3A2, SCUBE3, RASSF5, ENPP3, KCNN4, FAM43B, LPXN, FKBP1B, FMNL1, RAB11FIP4, FGF1, SALL3, AUTS2, ESYT3, IRX4, HCN2, PTGER3, CTSA, NEUROD2, PMP22, SCRT2, CHRNA4, IFFO1, PDGFD, SYT6, MIPOL1, KCNG3, PTF1A, ADCY9, SOX1, PEG10, APOBEC3G, LY86, ST8SIA5, CFAP52, FBLIM1, OTP, CTPS1, KIF1A, UCHL1, CYP1B1, CDH24, VSTM4, LRFN5, GATA2, GPER1, HOXD3, SLC16A12, PHF21B, CIART, ZNF574, EYA2, ST8SIA1, C14orf132, CACNG6, CARD11, DIPK1B, CORO6, BHMT2, HAND2, ADRA2B, PLCD1, THY1, RSPO2, SIRPA, NKX6-2, GPR83, DMRT2, STX1B, LRRC34, GALR2, HOXD10, TCERG1L, VCAN, TRPC5, ERBB4, MAMDC2, COL14A1, MACROH2A2, ZNF134, ZSCAN1, ZMYM2, SYNDIG1, TUBA1A, PCDHB1, CRISPLD1, PAQR9, NLGN4X, KLHL28, LTBP1, DDX19B, KCNS2, ASTN2, NETO1, GLT1D1, MED13L, MAPRE3, FOXF2, TMEM71, F5, HOXC9, FAIM2, CSMD1, CYP26C1, SLC35G2, PRDM12, ONECUT1, SPIB, FLT3, GAS2L2, EDN3, ZNF365, TRAF5, CTF1, PIGR, EOMES, GFRA3, FRMPD4, RBAK, ZNF454, OTOP3, SPAG6, CHFR, LIN28A, CLSTN2, NUP93, MSC, FGF10, FUT5, EPHA5, DGKI, NOVA1, EPHA7, MICU3, ZNF135, MRGPRF, DAB2IP, GRM6, HIF3A, MCF2, RND2, SLITRK3, FZD2, CCDC8, MRPL54, PTH2R, SDC2, OTOP1, CYP7B1, OPRK1, SPARCL1, TRIM74, CAMK4, TACR1, CD38, CALHM4, DISP2, SYT10, EFS, IL24, RAB31, GRIA3, FLRT2, CHAD, CPE, PALM2AKAP2, PCDHB16, VAX2, CTNND2, GALNT14, TRIM9, CELA3A, ADAM23, ZFP41, GHSR, TP73, PAMR1, SLC35H1, FBLN2, PDE6A, CILP2, RBM10, GPR6, PHOX2A, EEF1A2, GRM3, SOX14, EGR2, SNTG1, ANK1, ACTC1, ZNF354C, SLC22A2, KCNC1, ZNF569, GRIA1, KCNJ8, KIRREL2, GFPT2, ASF1A, TBX20, CNNM1, SLC46A2, ELOVL4, IL11RA, PCDH11Y, SLITRK1, EGFR, DYNC1I1, LHX1, ARHGEF10, SMPX, NEFM, PTPN20, LHX5, HOXD8, GRIA2, SPATA6L, AQP3, CA3, LAMA1, ARHGEF25, DYNLRB2, H2AC4, IRX2, B3GNT6, BDH1, JAKMIP1, BIK, CDH22, LRRN2, CR1, DLEC1, RAC3, GALNT17, NPAS1, FXYD7, ZNF175, OLFM1, CDHR1, SLC6A1, KIAA0319L, DCLK1, BDKRB1, DNAJB6, STAB1, SLC67A1, PTEN, PAQR7, BCAN, ADARB2, GALC, SLIT1, CFAP418, NPBWR1, ZNF560, RAB37, ZNF512B, ADPRHL1, CD34, BTBD6, KCNQ5, KLHDC1, CPZ, UTF1, NPFFR2, RERG, SHC3, CA4, CFAP100, EPDR1, DRD5, SNAP91, TSPYL5, NPAS4, CDO1, GLT8D2, KCNK10, PDE4A, SSTR4, NIPSNAP3B, SIPA1, GNAO1, MAPK12, PRKCH, ADAM11, ABHD8, ZNF285, EN2, PLPPR4, PCDH17, DOCK2, CAB39L, BARHL1, SH3GL3, GSDME, FLNC, SLITRK4, VSX1, STAC, ABTB2, GDNF, VSIG2, TAL1, KCNIP1, CALCB, PLD5, SLC18A3, SFRP5, NEFH, SYNGR1, VASN, PCDH8, CDK2, KCTD12, TMEM35A, SLC1A2, GPR26, HSPA6, HPCA, ADGRL2, SSBP3, GAP43, DPYSL4, BCAT1, VWC2, DLG4, EHD3, CPNE5, SORCS3, ZSCAN12, MXRA5, EMILIN3, VIPR2, PLEKHO1, HYDIN, DIRAS1, UGDH, LCAT, EPHA10, DOK5, TLL1, TRPM3, PENK, MMP2, SNCA, ZNF625, FIBCD1, TNMD, LRP1B, ACTL6B, GRP, BNC1, NETO2, CREG2, GPRASP1, DGKZ, ST6GALNAC4, JAM2, MPZ, HCN1, SCRT1, VEGFC, COL5A1, APC, LPA, FSTL5, BMERB1, GRIA4, PRICKLE1, CALB1, GABRA1, AOX1, GPC6, COL8A1, CRMP1, H4C6, MCC, ANGPTL2, SLC30A2, BEND5, ARHGAP30, GYPC, CYTL1, GPR68, OXTR, ATRNL1, SIX6, NEUROG3, DRD4, POU2AF1, GRM1, LYL1, BRSK2, USP54, PHKG1, CD40, HS3ST2, SPTBN2, RASGRF1, SPSB4, DLK1, B4GALNT1, NTSR2, FOXJ1, POU3F4, OLIG3, COL19A1, KCNJ9, PRDM14, PPM1M, AKR1B1, SOX8, TNFAIP8, GLRA3, LYPD5, IZUMO1, KMT2C, ZNF577, HPS3, ZNF256, C6orf118, RUNX3, UBE2E3, TEKT1, THBS4, DAAM2, PLA2G5, NTRK3, ARHGEF7, GGN, ANKMY1, ATP8A2, GALR1, GJD2, RORB, RSPO3, WFDC1, NKAIN4, UCP1, CACNA1D, SOCS1, KANK2, RAX, PCDHB8, MLNR, HSF4, ACOT11, HTR2B, DSE, IGFBP5, DPYSL5, ITPKB, H3C7, FGF19, MRPS21, SOCS3, NDRG4, ZNF345, NALCN, AR, BLOC1S2, PAK5, ECRG4, SV2B, FBN2, SCTR, VGF, SOX17, PROK2, MACROH2A1, PLAAT1, LAMP5, FLII, FGF5, EVC2, MASP1, HTRA3, LMX1B, SLC4A11, SPDYA, SYNGR3, NUP155, COCH, SLC22A16, ANTXR1, SST, PAX1, HTR2C, VAV3, ADCY4, PRAC1, ST8SIA2, NGF, TRIB2, DAB1, GPR180, SPART, ZNF264, PLTP, TMEM106A, IRS4, BMS1, FAM20A, CHL1, PHYHIP, DUSP26, CAVIN3, SALL1, CIMIP1, LEP, ASTN1, RORC, SFRP1, ACP5, ISL1, RCN3, PDE1C, PDXK, PCDH9, GUCY1A1, GDAP1L1, MRTFA, SHD, NTRK1, NCAM2, HLA-G, GPM6A, GABBR2, PRR3, SV2A, AKAP12, GSX1, HIC1, MCHR2, SEMA7A, MARVELD1, SLC16A8, KCNJ10, HTR5A, CCDC88A, SYT4, MAP4K2, SPATS1, RGN, ZIC1, CMTM3, RBP1, AMPH, CFAP46, MAB21L2, SLC35F3, TRIM58, RSPH9, CFAP91, GPRASP2, CDH8, SLC13A5, NOS1, NPR3, EPO, BASP1, FGF20, ZNF304, KCND3, COL2A1, PCDH7, COL12A1, ST6GALNAC5, FOXA2, CLIC6, STK33, ADAMTS2, OGDHL, RGS5, NDRG2, TTC4, SYNE1, FAM163A, PKP1, GSTM2, H3C8, UGT3A1, KCNJ6, KCNK3, EFEMP1, GDF7, RRAGD, FGL2, NMBR, NGB, THBD, ODAD2, MEGF11, PODN, COLGALT2, XKR6, CDH6, P3H2, GCSAM, PRLHR, GABRA4, ERAS, SLC6A2, TMEM47, SLC15A3, GLMN, CDH2, NEUROG2, PEX5L, KDR, BSCL2, RFTN1, UCN, PAM, TRPV3, HAO2, SYN2, MMP17, ICAM5, ADAMTSL3, TRPV4, FBXO2, HCN4, ZNF681, A4GALT, LTBP2, KCNIP2, ST3GAL4, CLIP4, QRFPR, PREX1, LRAT, ZNF662, TNS2, ACTN2, SLC22A7, ZNF300, DLX5, HTR6, DTX1, CUX2, COL7A1, CELSR3, PRIMA1, SLITRK5, SNCB, GRB10, PRKAR1B, KL, MOSPD3, MAGEE2, STK32B, BEX1, RYR2, HOXC10, RBP5, KCNT2, DZIP1, POU4F3, FEV, DSC1, FGF14, SPEG, MCAM, ANGPT2, SLC39A2, ADAMTS18, DCTN1, RNH1, EPG5, SLC6A15, GSTM3, ALDH5A1, KLF7, SCGB3A1, LBX1, PTPRT, DGKG, PSTPIP1, SOX11, EML1, ISYNA1, PKIA, CD101, CCDC178, MME, PTPRM, IL17RA, FKBP9, NGFR, RUNDC3A, ASB2, AK5, CRH, CBLN4, KCNK9, GDF10, OSMR, LRRTM1, MOXD1, UNC5C, ZNF660, ALX4, GNAS, NRSN2, IGF2, TAF1D, ADAM19, CCDC106, RPL39L, REM1, HOXA2, IRF4, ADCY2, PARD6A, KCNQ1, CLMP, ACTG2, PTPRZ1, HS3ST3A1, CNIH3, TUSC3, ARX, COL9A2, SOX3, ELOVL5, CLIP3, RTEL1, RPF2, B3GAT1, RAB34, TNFRSF8, SYTL5, SNRPN, GPR25, BDNF, GPR75, TTYH1, GPHA2, RAMP2, EBF1, TMEM176B, IFITM2, PPP1R17, NFIX, EDNRB, JPH3, CDKN2B, USP7, ABCG4, CRYGD, RPH3A, GPR135, KIF25, TCF7L1, CYP4B1, SLC18A2, DAPK1, HPSE2, WFIKKN2, CTSK, KCNA1, CLDN9, PABPC5, CASR, PMEPA1, GUCY2D, MLF1, MYO3A, ADGRA2, H3C1, HLTF, NOX4, PRRG2, SMOC1, EXD2, HPDL, SULT1C2, CMTM2, NKX2-1, PCDH11X, NFATC1, FSCN1, PTN, ACOT12, WIF1, ECHDC3, SLC2A10, NR1H3, GARNL3, SPATA46, LRRC3, PCDHB2, SOX7, TGFB2, HYI, TBX22, SULT4A1, NKX2-2, NT5C1A, HNRNPUL1, HOXA5, PCDHB5, ADAMTS1, NLGN3, CD96, ST6GALNAC2, COASY, TNNI3, ADD2, RELN, CXCL5, ZNF154, SLC6A3, ENPEP, HDAC3, KCNA6, IGFBP3, TLX3, NLRP6, WIPF1, SOX21, CELSR2, TAGLN, HDGF, KCNB1, TNFRSF10C, PLEKHA6, CKB, MATK, BAIAP3, TGFB3, CPT1C, RNF207, MGAT5B, TMEM121B, CDH7, ZNF471, PPM1E, MCHR1, FBLN1, HBA2, PAK2, NAP1L3, SCARA3, GNG11, DPP4, WHRN, MRC2, KRT72, CHRDL2, CYGB, GAS7, CTSF, CALCR, UCN3, WDR17, ZNF549, CLDN11, STAC2, KLHDC7B, PXDC1, SEC31B, TFPI2, PRUNE2, DNM3, FSTL1, PHLDA3, CCR10, ZNF287, H3C11, SSTR2, HTR1E, HLA-DOB, ADAP1, VSX2, INSM2, ACTA1, SLC8A2, SCARF2, CLXN, JAM3, KLHL6, DMRTA1, ZFP37, DPYS, ST3GAL6, GRIK2, KCTD8, GRM7, KIF6, FBXL16, TF, ZNF546, DCAF12L1, CHRM2, SLC26A5, PCDHAC1, OPRM1, PSD, ZNF132, BNIP3, PLXDC1, ZNF85, PTGIS, GAD2, ATP5MC2, ABL2, H4C12, SATB1, PRRT1, KRT7, ESR1, VIM, GUCY1A2, LONRF1, PDE4C, SHANK2, PEX6, ZNF415, PRLR, SSPN, CHRDL1, NTNG1, IGFBP7, FOXD2, ALPL, EGFL6, CSMD2, CDH9, EVC, HOXB4, CHRNB4, CNKSR2, NKX2-5, ADAMTSL1, NES, ZNF331, POU3F3, F2R, MOS, ZBTB8A, SPTSSB, MAFB, TBX1, CACNG3, BNC2, PPFIA2, SYTL4, HOXA6, ZNF671, CBLN2, RTN1, AGTR1, CACNA2D2, LANCL3, ZNF667, KCNH7, SLC49A3, NR0B1, MCF2L, TMEM25, NPTX2, TERT, DOCK3, APOBEC3C, SLC12A5, PAPSS1, STMN2, PTPRN, FOLR1, COL1A2, SLC30A3, MAL, C1QTNF5, TEKT2, SFRP2, LRRC4, HSPA1A, PYGO1, TRPA1, BARHL2, NHERF2, SLIT3, SCN5A, PDLIM4, VMO1, KLHL1, NCAM1, TEF, CACNA1A, TRPC4, DRD1, FOXF1, TCL1A, MEPCE, FUT9, DRC2, PLA2G2A, CDK3, MYO1C, CIDEA, CHAT, CARTPT, UTS2R, GAL3ST3, SOX2, GTF3A, THEMIS2, SERPINE1, NEUROG1, AGA, LMX1A, ZNF177, KCNQ2, NR6A1, ADAMTS19, SNAP25, TRIM22, PDE10A, BRINP2, RBFOX1, MYF5, RNF152, HAPLN4, BHMT, H3C3, TNFSF4, PCDHGB7, KCNG1, GATA4, NUCB1, ARMC3, FGD2, KCNA4, PRKX, FOLH1, KLHL34, RBM24, CTSZ, CRYAB, VRTN, ALOX15, GPR88, SLC2A14, ZNF165, MSRB3, CSMD3, PREX2, COL23A1, ALOX12, FADS2, MAGED4, NXPH3, TWIST1, KIT, MAGI2, TAC1, SFRP4, PTX3, PRKACB, FES, NDN, HTR7, B4GALT1, SLC8A3, FLI1, LTF, PCDHGB4, MKX, CRHR2, PCGF6, SLCO4A1, TFAP2B, COL15A1, TMEM59L, PTPRJ, CDH13, EDIL3, FOXL1, CHST1, BRINP3, BOLL, CBS, TMEM204, QKI, KCNB2, AMIGO2, EPB41L3, VILL, TRH, CDKN1C, GFRA1, CTNNA2, PABPC3, SLIT2, TRPC6, PHACTR3, KHDRBS2, GRIK1, HSPB6, DYRK3, GBGT1, MAGEH1, NSG1, PCDHA13, PRKCB, SIM1, ABR, ZNF43, MDFI, KCNK4, ELOVL2, CDH12, SORCS1, TENT5B, CSPG4, PXDN, PDE4DIP, MMP25, CATSPERT, RSPO1, FOXE1, NR2E1, KLF8, TIAM1, ITGA8, CALCA, DOLPP1, ZFP28, CYB5R1, GSX2, CCDC181, DNHD1, NAALAD2, CRIM1, ICAM4, EFEMP2, LDHC, CD226, SLC22A17, GRIN2C, NTSR1, TAFA4, CRIP3, GLP1R, TMEM74, ZNF804A, FERMT2, MT1E, CRABP1, FGF2, INTS15, SNURF, CHRFAM7A, SYNPO, FXYD2, DGAT1, CD8A, FERD3L, C9orf78, GRIK3, HCK, ZNF385D, ENKD1, CIDEB, ADHFE1, ARF5, ZSCAN18, DUSP23, SOX5, TCF15, ADCY8, PTPRO, SGSH, KNL1, SCN4B, P2RX5, WNT10A, GPR35, ADRA1A, DHX32, LRPAP1, TMEM121, COL11A1, SPMIP8, SCNN1B, WNK3, DES, RCBTB2, TCF4, GPX3, ZDHHC15, RASSF2, B3GALNT1, ZNF541, WNT2, GLTP, NECAB2, GFAP, ADCYAP1R1, RIPPLY3, KIF5A, SECTM1, KLHDC8B

Column: 12672_2025_1989_MOESM2_ESM.xlsx-Hypermethylated_CpG_sites-GSE17648
Genes (1419): MAB21L2, ZNF677, RORC, SNTG1, UCN, GPR26, PRICKLE1, SPOCK1, CHST8, SLITRK1, NOVA2, ITGA8, MPLKIP, ANKRD45, MKX, VEGFC, CARTPT, FPR2, TRHDE, MSC, LHX1, BNC1, CYTL1, EDNRB, FMNL1, GAS7, SYDE1, SPART, KCNA1, PNMA3, FZD2, ZIM2, HEYL, BMAL1, DMRTA1, CH25H, MAGED4, SLC7A3, TAL1, EVC, EPB41L3, LTC4S, PREX1, LRRC3, FGF2, CARD11, LY96, KCTD8, VSX1, FBXL16, LRP2, H2BC3, NRSN1, IRS4, MSI1, PDE8B, DNAI1, ASPHD1, FOXE1, CD248, HPCA, B4GALNT1, GNB4, SPARC, HDGF, GLP1R, HOXD12, SYT2, SOX14, VSTM2L, MYF5, ALDH1L1, GATA3, PAX3, OPRK1, ALPL, ABCA3, GRIA1, SOX17, NME5, GSTM2, PAK2, SPAG16, HHEX, HSPA1A, SMOC1, SNUPN, SYCE1, ALOX15, DRD1, HAND2, NTSR2, CLMP, PKIA, SNRPN, MRC2, CRISPLD1, RB1, HTR2B, CDH7, RSPH9, GALNT17, SLC5A8, PDE4A, DLX5, ZNF415, SYNDIG1, SORCS1, CNIH3, ZNF331, KRT7, RSPO1, ZNF583, AQP5, FERD3L, PCDHB3, PDE1C, SLC35H1, CDH9, WNT7A, TIAM1, RASL10A, C14orf132, HSPA2, HOXA5, WRN, MGMT, LEP, RASGRF1, IGFBP5, NOS1, AMPH, OXT, OTP, CCDC88A, LY86, GALNT14, PHF21B, CBX4, ADRA2B, MXRA5, MTMR9, SHANK2, TRIM9, ANTXR1, ADCYAP1, POU3F3, CHRFAM7A, DAAM2, SYCP1, AOX1, SPAG6, COLEC12, MSRB3, CALCB, FLI1, UGDH, RARB, BHLHE22, KLHDC7B, PHACTR3, WHRN, ALOX12, KCNA5, ZNF550, CDO1, KCNJ6, MOS, AK5, NEFM, TDRD5, STEAP1, HTRA4, DSEL, CYGB, CDKN2A, COL8A1, ZNF132, FSTL1, WBP1L, GAPDHS, PROK2, IGSF21, EMILIN2, TEKT2, WNK3, PEG10, GGT1, ZNF350, OLIG3, ZNF540, SPSB4, GPX7, SLC6A2, CHFR, NXNL2, PCDH17, CRH, ENTPD3, BARHL1, GATA5, NOVA1, SOX8, H2AC15, EMX2, COL12A1, SALL1, BAALC, ECHDC3, SCUBE2, ACADL, TNFSF4, SIM1, CCDC178, CKB, CRYGD, IGFBP3, CDH10, LIN28A, GPR83, KCNK10, ADAMTS14, UCHL1, SLC6A5, CTF1, GRIA3, PCDH7, CLIP3, GRIN1, PAX7, ALDH1A2, ZNF256, B3GAT2, LPXN, GFI1B, NPAS4, MACROH2A1, NALCN, CDK3, EPHB1, TAFA2, CIZ1, ADD2, RAX, SYN1, CAVIN3, CACNA1H, ZNF541, ZIC1, CDH22, PLD5, MICOS13, GPR143, ARL10, CASR, NPTX2, CPLX2, NEUROG3, HS3ST2, PTGFR, ARMC3, SYNGR1, CHAD, PAMR1, GRM1, SCNN1B, GFRA1, HCN1, KANK2, SNAP91, NKX2-5, NPR3, RAB3C, PLCB1, LIMD2, DOCK2, RECK, RPRML, CACNA1G, ANKRD60, VASN, CADM3, PLXDC1, GABBR2, IL1RAPL2, CRIP3, CLDN11, CALB1, BOC, TACR1, AKR1B1, ZNF85, MSX1, CHRDL2, RBFOX1, FAM107A, RGS6, ANGPT2, SYT6, CA4, BRSK2, ZNF512B, VWC2, SLC4A11, LIN7A, MAGI2, NELL2, SCARA3, NRCAM, NPAS1, CDH2, LDOC1, MMP2, SLITRK4, TAC1, NEGR1, DKK3, ZNF606, EPO, ADAMTS1, PTGIS, CRHR2, AJAP1, GFPT2, SSTR4, GLT8D2, DNAJB6, NOG, FRMPD4, SLC22A17, ANGPTL2, FBXW10, KCNC3, VMO1, GSC2, TCF21, MEPCE, NKX2-2, KCNH1, PPFIA2, PAX1, SULT1A3, MMP16, SEC31B, CNTNAP2, HBA2, DAB1, CATSPERT, PTPN20, KCNA2, TRPV4, MIPOL1, AFF2, SOCS3, PDGFD, CBLN2, RAB34, CUX2, FLT4, VILL, LRRTM1, FXYD7, ZNF354C, ZNF875, RUNX3, TP73, TJP2, BIK, COL6A2, CDH8, TMEM59L, ATP6V0C, ZNF471, PACSIN1, SLC49A3, RBM24, IFFO1, CGAS, STAC2, TRIM74, WNT2, BEX2, CCR10, SCUBE3, ADAMTS3, KCNB2, DYNLT5, OSMR, PRAC1, SLC5A7, TRIM17, FIGNL1, MEST, NPFFR2, RPRM, AGA, CD38, GSC, DMRT3, ODAD2, GRIK3, C6orf118, NTN1, GJD2, HTR1E, POU3F4, BEND5, FOXG1, NAV1, LCAT, TSPYL5, NKX3-2, GBGT1, CEP41, TUSC3, PABPC5, KCNA7, TRPC5, LPL, STAC, TCL1A, BICRAL, GAL3ST3, RAB37, RCBTB2, GNAZ, ARHGEF25, PRMT8, SFRP4, TRO, XAF1, PCDH11X, CFAP46, ARX, GPR27, LHX5, SCGB3A1, RORA, COL23A1, HPSE2, INA, CRISP2, PTPRR, SORCS3, PTH2R, PTPRT, GNAO1, CACNA1A, CDK20, EPHA7, LAMA1, PKP1, SLC6A3, KCNS2, CNTFR, SERPING1, CNNM1, H3C6, ST8SIA1, PCDHB1, ARMCX4, JPH4, INHA, AR, S1PR3, TAFA4, PRDM14, BTG4, MCF2L, CYP26C1, H4C6, FUT9, PRRT1, ISLR2, CELSR3, HYDIN, TRPA1, CRMP1, GHSR, SLC13A5, ELAVL3, AGTR1, GNE, FOXF2, PLAAT1, CYP1B1, C1QTNF6, UAP1L1, ZNF655, STMN2, ZNF300, SOX1, LYPD5, ESX1, FGF10, ZNF177, FLT3, GLDC, SLC18A2, ASB2, ADAM12, KCNK9, POPDC1, SYN2, JAKMIP1, STOM, RAB33A, IZUMO1, NR0B1, PEG3, STK33, MT3, CCDC181, PCDH9, MCHR2, CNKSR2, KCNJ9, ZNF264, KCNK13, ZNF154, LRRC3B, PCDH11Y, DLK1, GPR25, POU4F3, NUMBL, SOX5, AKAP12, IGFBP7, QKI, SCTR, SLC22A2, TCF4, DAPK1, PHKG1, OXCT2, LYSMD2, DAW1, PARD6A, DPYSL4, PODN, CPXM1, SEZ6L2, NMNAT2, PHOX2A, FOXD3, RBAK, DNM3, PDE4C, LRRC17, MICU3, PNCK, NUP58, ELOVL2, ST3GAL4, TMEM74, CDH12, MDFI, DOLPP1, SLC15A3, MEGF10, TMEM25, ANGPT1, KCNIP2, KIF5A, NAALAD2, KCNK4, RPL39L, ACTA1, SLC6A13, GABRA1, PGLYRP1, SLC6A15, SLC2A14, AUTS2, NAP1L3, MCAM, GPC6, ADAMTS8, SLC16A12, HTR5A, SIPA1, PABPC3, LMX1A, CCK, LYNX1, TM6SF1, NCAM2, KLHL1, HHIP, ADRA1D, GPR75, TBX4, C1QL1, EBF1, HOXD4, SHD, POU4F2, TBX2, CBLN4, PAQR7, LMX1B, RAB5C, ZNF385D, DYDC1, TCF15, SLIT2, PTPRM, RRAGD, COMP, ADAMTSL1, GPR12, SYT5, ISL1, CACNG3, FAIM2, KLHDC8B, PXDC1, HOXC9, ZCCHC12, HPRT1, UGT3A1, LRFN5, MTNR1B, PRG2, GAP43, ACOT4, GDF3, CMTM2, BNIP3, ZFP82, SYNE1, RBP1, ASTN2, JAM3, PSD, SCN4B, EN1, WIF1, ZNF135, ZNF671, CALCR, PRLHR, PITX2, EMILIN3, MGAT5B, SIX6, MATK, TMEFF2, USP54, HCN4, SYT10, NTNG1, NID2, HOXC13, LAMA2, PRPH, PRRX2, SSTR2, RAB31, HAPLN4, RND2, DSE, IRX4, HNF4G, OBSCN, SLC27A6, CLIP4, KCNQ2, SNAP25, SCARF2, RAMP2, VAX1, ADRB3, GPR101, SCRT2, H1-1, NNAT, UTF1, PDE4B, KCNK12, SMARCA1, SLC25A18, RTN1, ERBB4, EFEMP1, ITGA4, NPTX1, ZNF560, KCNMA1, MAP3K14, CNTN1, GSDME, FAXDC2, SLC6A4, IL11RA, VGLL2, CLDN6, PIK3CD, VGF, ZNF134, MAMDC2, SHC3, FKBP1B, LANCL3, DRP2, SIGLEC6, ZNF365, GLT1D1, CLSTN2, HTR6, BDNF, TLL1, FBXO39, ZSCAN1, GRIK2, SNCA, VAV3, ADAM23, RNH1, MLNR, ZNF83, ABR, ST8SIA5, CHAT, PEX5L, KCNC2, JPH3, ABHD8, COL4A1, OTX2, EPHX3, TRPM3, NSG1, PLA2G2A, ST6GAL2, KCNQ5, POU3F2, CACNG6, FST, AKAP10, ADGRA2, GRIA4, H3C4, NTRK3, EYA4, ZNF662, CSMD3, MYO3A, ST8SIA2, DCHS1, TERT, DES, EFS, C14orf39, FAM20A, OR2L13, TTYH1, MOXD1, TRPC6, TAGLN, PREX2, VSTM4, HSF4, SOX2, SLC1A2, RXRG, NAP1L2, TBXT, SOX7, PTF1A, HBA1, ANKMY1, HSPA12B, ANOS1, NELL1, SPTSSB, ACOT11, PRR3, EOMES, ZNF681, GATA4, GPC2, WRAP73, KCNT2, ADAMTS19, HBQ1, AGAP1, EVC2, CSMD1, CTNND2, PDE10A, ADPRHL1, GRM3, HLF, NPY, RSPO3, SOX11, PCDHGB7, FEZF2, NDRG2, ZSCAN12, CD8A, LRRC4, KCNB1, SLC32A1, CNMD, PRKCB, SLC22A16, WASF3, LTF, GABRB3, KCNH7, SYT4, FAM163A, CRABP1, CPZ, F2R, GUCY2D, THBS4, ALKAL1, ZKSCAN7, SPATS1, ZEB2, FGF12, KRT72, NKX6-1, TBX5, FADS2, ZNF175, FBXO17, CA3, CDKN2B, SLITRK2, TFAP2B, FBLN2, DTX1, C2CD2, SV2A, DACH2, ANKLE1, FZD10, DRD4, OTOP3, SIRPA, EFEMP2, FBLIM1, NKX3-1, MAGEE2, CHST2, ITPKB, EDIL3, MGAT3, VASH1, SSBP3, JAM2, FGF4, CHRNA2, RET, NR1H3, DCC, SMCR8, LDB2, CDK5R2, LHX3, SCN5A, MCC, WT1, PHLDA3, ISM2, MAP4K1, NRG1, PCDHGA12, MCF2L2, PTPRO, EGFR, FRZB, PPM1E, CPNE5, G3BP1, KDR, COL1A2, PCDHB2, CNRIP1, ACTN2, TLX3, INPP5B, NETO1, ZSCAN18, GRM7, KCNG1, EGFL6, PALM2AKAP2, ST8SIA4, KLHL3, LRRN3, MAGEH1, CCDC177, TNNI3, HOXA2, TGFB2, ELOVL4, ECRG4, NDN, ST6GALNAC5, SFRP1, PTPRN, EXOC3L2, CD40, CERS4, PKDREJ, LDHC, TP53TG3, ADAMTSL3, SLC26A5, DUSP26, APOBEC3C, GRIK1, SLC8A2, HLA-G, PCDHB12, FBN2, CMTM3, ADCY5, PCDHB15, PYGL, GPR183, NUAK1, RSPO2, TRH, KLHL40, CD34, GPM6A, LBX1, ADCY9, ALX4, TCERG1L, SH3GL3, PTPRZ1, MEGF11, SLC35F3, TNFRSF8, ZNF266, DRD5, NPPB, NKX6-2, PTX3, MRPL28, ZNF304, MRGPRF, GCM2, KLF8, PROKR2, TNFAIP2, LHX2, EMILIN1, GYPC, TUBB6, BOLL, FOLH1, KCNA3, PPP1R17, CABIN1, TOX2, ACOT12, SEMA7A, LTA4H, COL4A6, REM1, RARRES2, CHST3, TMEM121, SLC16A8, CERS2, ZNF569, DAB2IP, GRIA2, COL27A1, KLHL34, PCDHGC4, CHRDL1, MOSPD3, HS3ST3A1, FIBCD1, CIART, CYP26B1, GUCY1A1, VCAN, NKAIN4, CYP7B1, GSTM5, SLITRK5, RTL8C, GPR6, NOX4, VSX2, DOK5, GATA2, CR1, RUNDC3A, IRAK3, ST3GAL6, THBS2, ADCY4, BHMT2, EPHA8, ZNF454, LRRN2, QRFP, MCHR1, INSRR, DZIP1, KIRREL2, CFAP91, PDE6A, ZNF14, SCRT1, CXCL5, ZNF345, OLFM1, ADRA1A, DOCK3, A4GALT, FOXD2, IL1RAPL1, FBLN1, GRM6, RIC3, POU4F1, DCAF12L1, STK32B, CCNA1, ANGPTL1, KHDRBS2, PCDHAC2, SYNGR3, KCNK17, NR6A1, COL5A1, LTBP3, VIPR2, EPHA5, GALR2, SRD5A2, RHOT2, HOXC10, KCNC1, HTR7, CCKBR, CXCL6, ACTG2, DNASE1L2, MME, CAMK2B, BCAT1, SARM1, DMRT1, NECAB2, CHL1, NLGN4X, FOXL2, COL7A1, VSIG2, CTPS1, LIMS3, ZFP28, GLRA3, ARHGEF7, GPR180, BRINP2, PDE4DIP, TBX20, COL14A1, THY1, SLC12A5, ADAMTS18, RELN, FAM43B, TEKT1, FOXL1, LHCGR, KCNA4, PPP1R16B, CD109, LRPAP1, CDH13, SLC18A3, SOX3, LPA, EFNB3, SALL3, QRFPR, GABRG2, LAMP5, LRP1B, FGF3, CD96, DPYS, RFX4, UGT3A2, GPRASP1, CHRNA4, NEUROG1, GAD2, CIDEB, ASTN1, DGKG, FOXB1, NGF, CFAP100, RAB11FIP4, TCF7L1, RIPPLY3, GDF10, GDF7, UNC80, CFAP44, BCAN, ZNF480, ZFP41, NPY2R, CLXN, DKK2, GRIN2A, LRAT, SLIT3, ZNF660, SDC2, SLC24A3, HOXC11, EML1, FOXC2, CLIC6, MYH11, KIAA0319L, SFRP5, ZDHHC15, RFTN1, BEX1, CCDC22, SPDYA, CEP15, CHST10, MSN, TF, CHRM2, ALK, GUCY1A2, BMS1, ADAM33, RGS7, IGF2, GSX1, BHMT, CHGA, INTS15, SESN3, ZNF23, GRP, PCDHA13, KL, CD70, PHYHIP, B3GALNT1, AQP1, MADCAM1, DRD2, ZNF804A, VANGL1, PMP22, CNTNAP3, PAQR9, ASCL1, ARMCX1, PXDN, CCDC106, LSAMP, SMO, TRPC4, TWIST1, DGKI, SRRT, LIG4, SYT9, ZNF570, RAC3, ZNF625, FSD1, MRPS21, PAPSS1, CD226, PYGO1, C9orf78, SPIN2A, SLC46A2, FIGN, DDR2, CPNE4, PTN, KCNAB3, PTPN5, NEFL, SLC39A2, ADARB2, KCNA6, RERG, CHRNA3, NGB, EEF1A2, GLI3, SCUBE1, EGR2, NMBR, RPS6KA2, HCRTR2, TCEAL2, VIM, HTR1B, PENK, NEUROD1, GRK3, KCNQ3, KCND2, CRHR1, TMEM35A, PPP1R3C, GLUD2, MAFB, RIMS4, UCK1, PRKAR1B, SNCB, ICAM4, NEUROD2, HSPB6, LY6H, FBN1, THBD, DPYSL5, GNAS, NEUROD4, KCNK3, SLC67A1, TSC22D3, CXCL14, ZIC3, NT5C1A, ZFP42, STX1B, VAX2, PAK5, ABCC8, ATP8B2, HTRA3, PTGER3, SLC35G2, ADAMTS2, DRC2, ESR1, SGCD, DMRT2, NRN1L, PCDHGB4, BASP1, ZNF667, CNTN2, HOXD10, POU3F1, ZNF254, C1QTNF3, RCN3, MMP25, CHODL, HSD17B14, TBX22, OTOP1, GRID2, MAP2, SST, GPRASP2, FSTL5, ADAMTS5, CYYR1, AEBP1, TAMALIN, RNF207, SLC8A3, NPR2, TNFRSF10C, BMERB1, KCNG3, TFPI2, SULT4A1, WDR17, KCNQ1, CPT1C, NR2E1, ISYNA1, SMPD3, TACR3, MAL, ADRA2C, GOT2, HTR2C, FOLR1, IRF4, DKK1, MCF2, MYOD1, IRX2, SLC9A3, FAM50B, RTEL1, MTERF1, NCAM1, ETNK2, ACTA2, GCKR, GPR88, DMD, NFASC, PRDM12, B3GAT1, BARHL2, GALR1, ADCY8, CHST1, ZNF460, SEMA3E, FOXF1, FLRT2, FGF5, CSMD2, NDRG4, CBS, FBXO2, DCLK1, RYR2, SOX21, ZNF285, GLRB, TBX21, DNAI4, TRIB2, ATP10A, GDNF, SLC6A7, GDAP1L1, ONECUT1, COL15A1, PALM, OPRM1, EPHA10, CACNG2, RYR1, GPER1, GABRA3, ADHFE1, RASSF2, ZNF546, PTGS2, ALDH1A3, HS6ST3, NCR1, HCK, RXFP3, SFRP2, TNFRSF25, TMEM106A, ADCY1, ZIC5, PDE1B, PCDHAC1, COX7A1, NPBWR1, TRIM58, ACSL6, COL2A1, PCDH8, COL11A1, ADCYAP1R1, FGF8, FLT1, PAX9, SLC6A1, BMP3, ATP8A2, COLGALT2, PLCD1, KIF17, ASIC4, ZBTB8A, ELMO1, ZNF43, RHOJ, TMEM130, CPXM2, CCDC8, SPAG17, BRINP3, ZNF549, HOXA6, CDH6, PLPPR4, PDPN, PRIMA1, KCNC4, WNT3A, RUNX1T1, EHD3, NTSR1, EYA2, ACTL6B, CYP2E1, NEFH, KCNIP1, CIDEA, UNC5C, HCN2

Column: 12672_2025_1989_MOESM2_ESM.xlsx-Hypermethylated_CpG_sites-GSE21181
Genes (273): LHX2, JPT2, ZFHX3, AARS2, CAST, WDR76, QNG1, ZNF28, HERC3, FBXW11, COL14A1, LTA4H, DEPDC1, TAB2, WASHC2C, RALB, BCL10, NELFE, SRSF3, CLN6, PDRG1, CDH3, EYA4, COX7A2L, ZNF451, RPP30, SCN3A, ARCN1, ACYP2, POU6F2, COL1A1, GGPS1, COX5B, MMP16, ONECUT2, ARL6IP1, ZIC4, RNF115, CBX1, H1-4, KLF5, PLA2G6, ZYX, ZFP36L1, ATP6V1G1, ARMC3, AURKA, SUN3, NPHP1, GRIA2, RBFOX2, SLC12A2, EFNA5, ARHGAP15, NXT1, ADAMTS7, MYC, BLZF1, MTX2, ABLIM1, IQCB1, RPL27, GRID1, COL1A2, HES1, DUSP10, GALR2, HOXA11, RPS14, FKBP7, NEUROD1, ELMO1, TYMS, H3-3A, ZSCAN1, ZNF207, H3C2, MTG1, RORB, PSMC6, POLA2, BCAT1, IARS1, ETV1, AATF, LRP1B, GATA4, ADCY8, RAD51, AVPR1A, MAGI2, STT3A, PRKN, ONECUT1, ZNF263, SRPRA, TMSB4X, WDR33, GEMIN7, CHODL, ZNF341, GGN, NOL4, STAM, GPC6, EMX2, DISC1, IGF1R, DCC, PDCD2, PES1, CEBPG, DHPS, TAFA2, EMX1, GPANK1, ZNF160, COLGALT2, GRB2, ZNF134, FOCAD, THAP5, CDC50A, DOK5, DRC10, IPO7, MRFAP1L1, H2AC11, MEF2A, CACYBP, HRK, DHX34, PCDHGA1, ORC2, ATRAID, MAGEF1, CPLANE2, AKTIP, PAPOLA, TUT4, ZNF304, SRPRB, HCK, ABCG1, RPL30, AR, THBS4, BMP6, LHX9, PIP5K1B, ZIC1, MAN1A1, IRX6, SRSF1, SNX11, GMNN, VTA1, CXXC1, ESD, FGFR1, EPAS1, MED21, STRBP, HNRNPH2, PHOX2B, ZHX2, CCNF, ADRA1A, FXR1, NXF1, CBLN4, NKX6-1, ABHD16A, FGF9, TOPORS, LRRC1, PAG1, PTPRG, KCNN2, ITPKB, PDGFRB, EML2, GSN, PIGU, SETDB1, RFC2, ZSWIM4, TUBA1A, BMERB1, SHC3, FSTL5, SUPT4H1, FGF19, SERTAD2, BRINP3, C6orf118, MLEC, GRPEL2, MECOM, ENTPD7, TXNL4B, MYOD1, SLC8A2, ADCY1, WWOX, COL2A1, EIF3C, MUC1, JUNB, ZNF613, LMOD1, ZNF345, GABRB3, HOXC13, SLC25A17, NMBR, RPA3, ZNF83, BORCS5, PTPN14, ATOH8, RAB3C, ADCY9, H2BC12, PAK3, SNRPE, CCNH, BLTP2, MSMO1, ZMYM1, ARL4A, ZNG1B, AZIN1, EIF4A2, MFAP1, EXOSC8, CYP26B1, CBLL1, PEX13, RRP15, SLITRK1, XYLT1, MMP2, PITX2, LARS1, PRLHR, PAX9, SFXN5, ZNF430, NCKIPSD, KLC4, ZMYM6, MRTFA, MAML3, MINAR1, DPYSL5, ALX3, ZNF506, RECQL5, ZNF563, NAALADL2, TUBG2, TNIK, MRPS16, PAX7, NOL8, CHMP2B, TBX5, YBX3, KLHL22, FGF5, DEPDC1B, ABHD3
